Paper: PMC3459422 (part 1 of 8)
Source: Rummagene, which extracts columns of genes from supplementary tables. Genes are given as human symbols even where the study used another organism, and not in the table's order.

Column: gmb-35-3-693-suppl2.xls-Sheet1-Gene_Symbol
Caption: lines. Of these, 312 genes up-regulated in each iPSC line were compared with fibroblasts (**Table S2**)
Genes (286): INAVA, ZNF165, HMGB3, CA11, B3GNT7, SLC1A6, DCLK1, UGT8, NPFFR2, CXCL5, ZNF850, FGFR2, AP1S2, RBP7, MTF2, AXIN2, PLEKHG4B, GFPT2, MAP2K6, MARVELD3, TMEM108, CALCB, MAL2, CRYBG2, PMEL, NODAL, NAP1L2, PARD6B, NTS, TCEAL2, MRS2, SPMIP5, PPP1R1A, DNA2, NEBL, SLC27A6, ZNF682, GRTP1, FAM124A, ARG2, LRAT, ALPL, DDX25, ARHGAP44, IL17RD, LIN28A, GPR160, GAL, SOX13, ZNF93, KCNG3, RASL11B, NEFM, SH3GL3, RAB25, PAH, MCOLN3, SLC39A10, BEND3, TRIML2, DUSP16, NELL2, PHC1, CTSV, KCTD14, DSC2, PODXL, KLHL7, CLDN6, EPHA1, GPC4, RBM47, CDH1, FOXA3, NEFL, ARFGEF3, FAM169A, LEFTY1, GYG2, ZNF608, GDF3, IGF2BP1, VSNL1, TFDP2, JPH1, ZNF649, TENT5B, GRIP1, CRABP1, ATP1A2, PRIM1, PDPN, ZNF738, MTA3, TET1, ESRP1, HELLS, JPH3, WNK3, ACVR2B, HMGN5, PDZD4, KRTCAP3, CIB2, SNRPN, GLB1L3, CAMSAP3, SEPHS1, CGNL1, WIF1, OTX2, KIF26A, USP44, KLHDC7A, TTC9, ZIC3, NMRK2, FGD6, CNTN1, CADPS, KDR, ACTA1, L1TD1, CDC25A, WIPF3, NANOG, SACK1H, TDRP, SBK1, CRMP1, PLBD1, DNMT3B, SYT6, RMI2, APOC1, RAB11FIP4, CECR2, SALL2, CYP2S1, EPS8L1, OVOL2, RBPMS2, CUZD1, SCNN1A, SINHCAF, DPPA4, SLC16A9, CUX2, NRXN1, VRTN, CHST9, TNNT1, THAP9, CDH3, SMPDL3B, ARID3B, NFE2L3, CD200, FOXD3, SLC16A1, CFAP95, GCNT2, MPPE1, ST8SIA3, SLC2A3, BPTF, RND2, IDO1, TMEFF1, AASS, ZNF678, SEMA6A, HSD11B2, GUCA1A, DRAXIN, TNFSF11, CNTNAP2, ADD2, WFDC2, TERF1, RABGAP1L, AP1M2, PAIP2B, F11R, SOX15, POU5F1, FGFR4, DIAPH2, POU2F1, KCNK5, MAD2L2, ERC2, FHDC1, CD24, SALL3, PALM3, MAP3K9, RAB20, FGFR3, NLGN4X, IGDCC3, PWWP2A, LRRN1, ZNF589, CHST6, POU5F1B, OCLN, SLC25A21, MBD2, TAC1, MSH2, NKAIN4, PPP2R2B, EGLN3, ZNF114, ZIC2, CXADR, SLC16A10, CYYR1, PANK1, CBX2, EPCAM, ZFR2, EPB41L5, CYP26A1, ADAMTS19, LSR, RESF1, SYT13, PPP2R2C, TM4SF18, RALGPS1, LIN28B, SFRP2, MAP7, LEFTY2, UNC5D, ZSCAN10, FZD5, WDHD1, SLCO4C1, VASH2, FGF19, FGF13, NMU, ZNF708, PRSS8, SPINT1, CALB1, PRDM14, TRIB1, PPM1B, SALL4, DMKN, FAM110C, CADPS2, PSIP1, LCK, SCG3, CACNA2D2, ZNF253, CCDC169, GNAL, SLC7A3, HESX1, ANKEF1, CLDN7, CGN, APOE, TMEM37, DSCC1, PPP2R1B, GPC3, COCH, ELAVL2, CENPU, GABRB3, FRZB, RPRM, MEGF10, FERMT1, RAB15, CA14, HOOK1, PCYT1B, FOXH1

Column: gmb-35-3-693-suppl1.xls-genes_differential_expressed-Unnamed_3
Caption: derived from the same laboratory and donor animals of the same sex (Table 1). **Table S1 (Supplementary material)**
Genes (679): B3GLCT, SDC2, NECTIN2, BOD1L1, BMPR1B, TROAP, LMNA, FREM2, CLASP1, ITPR2, APOA2, SPAG9, RAB3B, ACTA1, BNC2, NSMCE1, U2AF1, BIRC6, TSPAN7, PLAUR, ERICH5, MDN1, KRAS, PCDH8, PEA15, GLS, GDF15, G3BP1, OSBPL8, NAPA, HECTD1, RBM39, MBD5, API5, THAP5, COTL1, TTC9, CDKN2B, REEP3, MRPL19, IGSF11, CALR, LHFPL6, AHCTF1, SH3BP2, PDPR, CLDN11, PABPC5, PIK3R1, CCDC169, LRATD1, LYRM7, CTAGE4, TLK1, TMTC1, NDUFAF4, CXCL14, GOLGB1, COQ8A, UBE2D3, HERC2, SCLY, FAM184B, TMEM106B, DPP6, GOSR2, PLSCR1, UBASH3B, COL1A2, ZCCHC7, CCDC125, AFP, GARIN1B, ARHGAP28, BICD1, EMP1, MAP2, SOX11, SLC19A3, KCNT2, RIF1, ANXA1, MRGPRF, THNSL2, BNIP3, CLCN4, SAMD4B, LEPR, ALG10, XPNPEP3, PID1, ARMC8, SEC14L5, MYH10, NLRP2, CFAP58, TTC3, CNRIP1, DDHD2, KNL1, ARAP2, AXL, GLIPR1, SPMIP5, ZKSCAN7, SERPINB4, NPTX2, CLIP1, NFYA, NDRG1, MXRA7, CXXC4, PON3, SON, ZNF677, ZYX, ELP5, EP400, BRWD3, RANGAP1, PTPRO, INO80D, PAQR6, THUMPD3, IRX2, SLC20A1, LIMCH1, ELAVL1, SAR1A, MAZ, ARID2, BIRC5, LY75, RBMS3, TOX3, ZNF600, CLNS1A, TPK1, TBC1D22B, GLT1D1, GREM1, MKI67, PTPRN2, ZBTB35, COX7A1, ZNF519, MMP19, AKIRIN2, TAFA5, SECISBP2L, DCAF1, SCNN1G, RTP1, TSPYL5, DPEP3, ELL2, PCSK9, NCR3LG1, MYL9, TFE3, PAPPA, GIPC2, NTN4, LUM, RNASEH2B, PKM, BTN3A2, PLAU, TCL1A, CDKN1A, RAD52, DPEP1, RIOK2, NFATC3, KATNBL1, RGS5, USP53, CAPRIN1, CFLAR, NR1I2, MPHOSPH9, SLC6A16, SGO2, SYNE2, RTTN, ITGB8, CCN1, NAPRT, CHORDC1, ACSM3, ARSK, BHMT2, CD36, STAMBP, NSUN6, NT5E, AHI1, CHST9, TNKS, ZNF514, CIT, BPTF, ACTA2, NRK, LRPPRC, KIF1A, CDK10, NABP1, CNN1, SYT11, EFHB, RANBP2, PRRC2C, USP9X, SLC35F5, TRIM61, TMEM67, CXCL1, RBIS, INO80B, ALX1, ZNF404, HBEGF, GJA4, UBFD1, CDH11, ZNF140, HERC1, FKBP11, KIF21A, HSD17B12, ANKRD10, MLKL, OSBPL6, ANKRD17, COMT, MAP7D2, GLIPR2, NGRN, RBM25, FAM20A, DNAJA4, PKIB, NDUFA6, ARRDC4, DNM3, HACD4, SKIL, COL5A1, PLEKHA2, TEP1, ZNF667, COL12A1, AUTS2, DAW1, FZD10, ST8SIA3, DNER, ZNF662, UBR4, PLK2, ANKRD12, C14orf39, CPQ, TRMT13, NNT, CPSF6, THRAP3, CMPK2, ZNF91, IZUMO2, SCIN, CD44, CCDC110, PIWIL2, PPIL3, KNTC1, CRABP2, COL1A1, PDGFRA, RAP2B, ZFAND6, SMARCC2, TRRAP, MED23, IL32, LDAH, FRAS1, LRBA, CYB5R3, TUSC1, NRG1, EXPH5, RBM15, TAGLN2, LGALS8, OSBPL3, BCL2L1, FOXO4, MSRB3, QNG1, RESF1, TCF12, CHD7, NBEA, GALNT17, DPP10, FGD6, ZNF506, ADGRA2, CLU, CIDEB, KIF1B, ANKRD36B, FLRT2, ADGRV1, MGA, SLC16A14, SNAI2, SRRT, ASS1, TMEM132D, LOX, LGALS1, BBS9, ANXA4, FBLN5, TRIM4, TEAD2, CR1L, SRSF11, RSF1, ADGRE2, MMP1, STX5, CAV2, RBM14, EIF2AK4, ZNF462, PTPRB, HEATR5B, MEGF10, RASEF, TOX2, PCBP2, FANCM, C6orf120, RHOH, LPAR3, AGAP4, MYOF, CPEB2, OTUD4, TNRC6B, NEXN, TMEM237, ABCG2, CEP350, MAF, C12orf75, PHF21B, WARS2, BROX, ARF3, BCL2L10, SLITRK4, CAVIN1, CHST2, ERLIN2, PROK2, SP1, PHF3, MRPL43, CPNE8, GRB10, TMEM144, FABP7, IGSF5, DRC8, DMXL2, ROBO2, ST6GALNAC5, TBX15, USP34, PLA2G4C, CBR1, SHOX2, DOP1A, GPAM, HLA-DQB1, WDR33, ECPAS, PAG1, DUSP4, STXBP6, CLP1, ADAMTS20, PRPF8, NFAT5, PARVB, RFPL3, DLG1, HEATR1, FSCN1, IGFBP6, ECM1, GUCA1A, MIX23, SDK1, SRRM2, HSPA2, CRLF1, CHN2, CDIN1, SCAF11, SPATA17, DAGLB, STC2, SERPINB3, ESPL1, ZNF585A, GAP43, CES1, KMT2C, GPR87, KLHL4, KLHL34, STAU2, EML4, RAB3IP, ERVH48-1, SLC6A15, B4GALT6, POLR2J2, SPEN, ENPP4, ZNF236, ALG10B, SSTR1, EMP3, PDE4DIP, MIB1, EIF5A, ACTG2, TGFB1, NBPF3, MT1F, TMEM37, SNX14, PCDH17, MYCBP2, S100A6, TWIST1, GSTM4, CAT, HECTD4, HAUS6, SFXN3, BEX5, HS2ST1, SALL1, REPIN1, AKT1S1, ACAP1, TPM4, TXNIP, PLCB1, CHCHD2, KBTBD11, AJUBA, ZNF829, ZNF264, ZNF280D, AIG1, PHLDA1, ATF3, ERCC6L2, ANXA3, RNF144B, CHD9, BCHE, ARHGEF7, CENPF, MYO5B, CALB1, PRTG, SSBP3, STXBP5L, WDR4, ZC3H13, IP6K2, NNAT, AKAP13, RBM6, VPS13C, FGF1, ALKAL2, ZNF124, RORA, EIPR1, SMAD4, FDXR, CCAR1, HMGB1, PRPF18, TDRD12, CUZD1, PDK1, CHD4, STK17A, BDNF, PRSS23, RTN1, WNK1, TAF9B, MXRA8, RNF213, SLC44A5, FBP1, TEX14, PTEN, FOXD1, SIX6, NAA25, F2RL2, PCDHB5, ANO4, EMILIN1, DYNC1H1, PSMD5, BHLHE40, LOXL2, CALCB, IRX1, CTSF, BAMBI, C16orf54, SSR1, DTNA, TRNP1, TMEM259, RIC1, ZC3H6, FAM43A, MGLL, FKBP1A, TMEM47, NPPB, LMO4, BTG2, CARF, IER5, ZNF280B, LLPH, GADD45B, NTNG1, PRKCB, INHBA, ZMYM2, RAB2A, CAND1, TIAM1, LTN1, DLL1, TIMP3, FOSL1, ADCY2, PCDHB10, GPALPP1, PCNX1, PSMB9, GSTA4, TM4SF18, MFAP5, SEMA6A, HIF3A, DCHS1, USF1, PXN, MITF, CYTH2, ZNF496, FOS, XG, FAS, CNPY3, TPR, CDH13, COL3A1, EP300, CREB5, DCAF12L1, HTR7, FHL1, SLC41A2, PDLIM7, SPIB, SFRP1, JUND, DCAF17, SMC4, NASP, PDE8B, HSPA1A, CAV1, EIF4G3, CCT6B, RAD51C, SOX3, EFEMP1, IGFBP7, RAB11B, LRRIQ3, HSPA4, TCERG1L, DDAH1, CCDC88A, STRBP, TAF15, CDK5RAP2, LMLN, TRIB1, DNAJC15, AEBP2, FLT1, PTPRR, HFM1, GSTT2, ZNF560, ASPM, CALN1, FAM24B, ZNF681, MAFF, BRD7, DCAF16, WWTR1, FAT3, CNGA1, EDN1, RGS20, SERPINE1, SALL3, CTSB, ISL2, SLCO1A2, SDCCAG8, ZNF610, IFRD1, LY6K, ARL17B, SNRPN, NPTX1, VWDE, ATP11A, TAP2, GBP3, SPTBN1, RHOB, P2RY1, TGS1, SOX13, TTBK2, PHACTR2, GDA, ZNF638, IFI6, TBC1D9, ZNF678, ARID5B, UTY, NNMT, SRSF4, FGFR2, ICE2, JMJD1C, UBALD1, SORL1, ZFYVE16

Column: gmb-35-3-693-suppl1.xls-genes_differential_expressed-Unnamed_13
Caption: derived from the same laboratory and donor animals of the same sex (Table 1). **Table S1 (Supplementary material)**
Genes (1469): TTC3, MCEE, CLMP, KPNA1, TTC8, TFAP2A, PTGS1, CAPN2, FYRD1, TOX2, NCOA5, ALPL, DYNLT3, XRN1, MAP3K20, SPOCD1, BOK, GNAS, DIO2, FNTB, ANGPT2, SERPINF1, AP3B2, PHLDA1, BCHE, EPM2AIP1, RTP1, RBPMS2, HMOX1, GPX7, DPP9, MON2, ATP1A2, DLX2, SFXN1, ITPRID2, HPGD, BHLHE41, SMIM11, PRR16, AIF1L, RBM6, NLRP1, GABRB1, NT5E, TMEM45A, SNAI3, BTN3A2, FAS, RSRP1, SP100, FSD1L, RIN2, LYN, NAP1L3, PSME3, STC1, VASH1, GOPC, NMRK2, MAGEA3, RNASE1, KCNE4, LNPK, PCDH10, AMY2B, PXK, TNS3, BNIP3L, CLDN23, C12orf76, GRID2, CD46, EIF2AK4, ZNF436, UBTF, PTX3, SCML1, PCDH9, BBS2, EPB41L3, HHEX, CRHBP, TSPAN33, GAD1, INSIG2, PRRT2, SEMA3C, SOS1, MX1, GBP3, MICA, IGSF8, MEIS2, SOX3, YIPF5, CLIP4, DCAF10, ITGB5, MAGEA6, PTBP1, TNS1, TFPI, SERPINB9, UCKL1, ARIH2, CTSK, LYPD6, RFTN1, UBASH3B, ZKSCAN1, TCOF1, IAH1, TACC1, PLA2G4A, UFM1, MEGF9, HNRNPA2B1, CR1L, ADGRG1, COL6A1, RASSF8, COL12A1, GPR155, INSM1, CHD2, RAB11FIP3, RGS2, SH3RF3, BRWD1, MTMR11, SLC14A1, ITGA10, RNF170, UBALD1, MMP14, FUBP1, HNRNPD, IDS, DDR2, GNG11, NRP1, FAM24B, LARP1, KIF26A, NBL1, GNS, ADCY2, CD44, CEP19, EDNRA, CSGALNACT1, FRMD4A, ITGA4, FSTL5, CPED1, TRAF4, G0S2, H3-3B, GRK5, DLG1, NXPH2, CEP70, PPP1R3B, ATL3, POU6F1, MYH2, HOXC6, LPXN, IRAK2, ZNF638, TNFRSF8, MBNL1, GNPDA2, TLE2, CEP112, ATP13A2, SESN2, RBM5, POLK, MAB21L1, DAAM2, TICAM2, SLIT2, ZNF280B, TAF9B, BMPR2, COL22A1, CD99, NPNT, APCDD1L, AKR1C1, HERC6, NQO1, FGF12, GRIA3, HNRNPR, H2AX, MSX2, FXYD7, DPY19L4, PPP1R17, VEPH1, NID2, MLPH, DPEP3, TTLL12, METTL21A, NIPAL2, NOTCH3, HSPA2, PCDHB16, CCDC81, COL10A1, RIMKLB, LURAP1L, OLFML2A, C2orf68, ST8SIA2, VPS18, HPDL, S100A4, EDN3, CXCR4, ATP1A3, CDC42EP5, FOXM1, CDH6, ARL6IP5, RGS4, HTR7, DUSP1, PEAR1, TGM2, SSBP2, MACC1, HS3ST5, NDUFAF3, BEX5, CXCL2, BBOX1, NR2F1, HP1BP3, CNIH3, NDRG1, GPC4, CCNG2, GALNT5, DAPK3, PAM, OLFM1, GREM1, ANKRD37, EHMT1, RUNX1, KLHL14, RRP1, KBTBD8, FILIP1L, RBM39, UNC5C, ODF2, RHOC, IKBIP, ELK3, PRSS16, DIDO1, COL1A2, CYP2S1, RAB22A, SLC16A14, EFS, SMAD9, TMEM50B, MVP, ZEB1, C1orf54, CCDC172, CAMK2N1, VIM, ADGRL4, SPRED1, CCDC102B, TMEM87B, ZNF599, FOXP2, FLI1, COL4A2, FKBP7, SPAG4, GABRA2, RAB15, IPO4, CLN6, ANKRD10, TMSB15A, FBXO9, DAB2, TM4SF1, ZNF226, LOXL1, WIPF1, ABRACL, TNFRSF19, PEX11B, ACP3, PIBF1, HDAC8, SERPINB3, RPAIN, LHX8, ZBED1, SULF2, BCL2L1, WLS, CACNA2D3, DKK2, TNFSF18, STK17B, PPP2R2C, MYLK, FBN1, GNG4, MGP, ZNF709, JPH3, S1PR3, TNFRSF10D, ITPRIPL2, TAFA4, CARD8, P4HA2, NR3C1, MBTPS2, KLHDC1, NLRP2, FAM199X, MEIS1, SIX1, PRDM16, NMNAT1, CIRBP, GLIPR1, EPHX1, GABRB3, HGSNAT, GLIS3, NECTIN1, MMP24, TMEM267, CFAP96, UTF1, CAMSAP3, HOXA2, EDEM1, MFGE8, KCTD18, ZNF628, DPPA3, SF3B4, CFAP95, SLC6A15, LYPD1, PLPP2, TBX2, CDK2, MAFF, MGLL, PRP4K, ZNF862, ZNF518B, CCAR1, PAPPA, THAP2, LAMP2, FAXDC2, WWTR1, MAP2, KATNBL1, KATNAL1, UBE2D3, PDGFRA, CLDN11, TIMP3, TCAF1, ARMCX4, HAS2, SLC5A6, FBRSL1, AK7, GPR161, TMEM43, ARRDC4, SEC16B, DRD4, GPM6A, SLC7A1, SLC7A5, CASKIN2, FKBP14, LRIG3, ARHGAP5, DOCK10, EGLN1, RASGRP1, VCAM1, GLT8D1, VPS13C, RBM17, HECA, TANC1, ADAMTS12, CHSY3, RPL37A, H6PD, SCD5, FZD2, CALB1, CHM, SC5D, CELF2, OLIG3, TASOR, PPP3CC, DIAPH2, SPINT1, HOXA3, RAB32, SLC16A6, SLC25A46, PRR5, SGIP1, ME1, DCLK1, TENT5A, STARD13, SLC1A5, MXRA5, EVA1A, RBM15, PHF20L1, PDLIM4, SLC35A1, KANK2, SLFN11, LRRC41, HERC5, RUFY3, GMDS, ZNF519, CCDC69, SLC30A7, TMEM201, ENTPD4, ARHGAP28, GATA3, GLRX, GALC, SPARC, ZNF703, PDK4, RAP1A, GARIN1B, PERP, ADAM9, NCALD, SEPHS1, ATF5, CALM3, FBXO4, SPP1, TMEM187, SLC4A2, LRRC8C, SLC20A1, GPX3, COL5A2, TRAM2, SEC62, SLC25A36, DRAXIN, EGR2, CD109, DLK1, SKIDA1, SSBP1, LTBP2, BRSK2, NOL3, TSR1, MYOF, WDR27, TMEM204, RBMXL2, CAMK2D, CHRNA9, XAB2, ALX1, ZNF578, MID1, ASTN1, TFAP2B, AKNA, HAPLN1, RFX4, SLFN5, GOLGA8B, KAT2B, ST8SIA1, KIAA1755, THBD, MKNK2, TGFB2, FOS, CASP4, RUNX2, LXN, ARHGEF16, DUSP6, FOXD1, SEMA6B, COL13A1, SOBP, ZNF25, CPQ, SEMA3A, ZNF296, GSAP, TBC1D8B, PTGIS, CCNL1, BEND6, DHX37, NIP7, PLAUR, LOXL2, STARD4, SIM2, FKBP9, MFAP5, APOLD1, SERTAD4, SBK1, GNG2, FLRT2, SCGB3A2, PELO, HNRNPU, POU3F2, HECTD1, PELP1, RAB27B, FOXH1, TPCN2, RPS4Y1, PON3, BOC, TPCN1, EGR1, WIF1, SCIN, MYBBP1A, SH3PXD2A, OPN3, ERBB4, HOXB2, NSG1, ZIC1, KLHL27, ATP6V0E1, TMTC1, KYNU, STXBP2, RNASE4, HGF, YAF2, CSNK1A1, AMIGO2, RORA, SCAMP5, TEX14, SOX9, TIMP1, COL7A1, KCNJ16, DPF3, SLC16A10, COL2A1, CDKN2C, FASN, PHC2, ARHGEF7, SCARA3, ANXA3, MXRA7, MANEA, SLC25A16, AHR, MAB21L2, BACE1, CNN2, FOXC1, CNRIP1, TRIM52, TIFA, FAM149B1, DND1, BHLHE40, NPAS2, PCDH7, DACH1, SLC25A22, SP8, LONP2, AMOTL1, TENT5B, SQOR, NECTIN2, COL4A5, TNFSF4, ANKDD1A, COX6A1, TIMP2, TRA2A, IL13RA1, CCN4, SFXN3, FAP, BST2, PHLPP1, NAV1, PTPRM, GPR143, ITFG1, ACAD11, SLC39A14, NIN, ACE2, TCF7L1, CCSAP, P3H1, NDUFS1, AHNAK, TGFBR2, KIF1A, EPAS1, PDZK1, SIDT2, FBXO6, SIAE, SLC38A4, ITGA2, FZD1, TRIM73, ERAP2, RGL1, LPIN1, BHMT2, HINT3, ORMDL1, ATP9A, ATP7A, TGFBI, CPE, HOXB3, RBM38, ATP10D, ZNF503, TOP6BL, SLC2A10, GOLGA8A, ELOVL2, CCDC50, ARMCX3, MDH1, SULF1, NRK, JUNB, PLA2R1, EDNRB, FOXA2, LIF, VAMP4, EFHC1, ZNF846, FRZB, CYTL1, SRPX, CAPN6, STAT2, PEX11A, CCL5, RGCC, SNX13, TTR, PDCD5, GSTA4, CGN, LAMA4, LEPR, F2RL1, MBD5, HMGA1, PGAP6, CD47, FN1, S100A16, RAB11B, AKAP1, GXYLT2, RNASEL, USP30, SLC7A8, FANK1, KCNMA1, ARHGEF3, DNMT3A, RSPO3, FBXL17, NPTX1, BMP2, COL15A1, IGFBP3, BCOR, THSD4, SLITRK6, SYTL4, SAMD5, C6orf89, MDFIC, FOSB, LGALS8, PHLDB2, TMPRSS2, SRSF11, ZNF404, ZMAT3, PLD1, TRPS1, TGFB1I1, IFT25, MFAP4, PCMTD1, ZNF148, ST6GAL1, ATXN1, PLAU, NETO2, MMP1, HEATR1, TNFRSF11A, TRIM61, RPRM, EMP3, STMN2, NUDT6, PFKFB3, CNOT3, ZNF208, TRPA1, IGFBP5, CFL2, SLC25A37, TMEM100, ABCC6, THBS2, ANKRA2, FBLL1, HOMER2, SPECC1, TBC1D9, UEVLD, TWIST1, STX16, PDK1, DCN, FLRT3, CTHRC1, AHNAK2, RCAN1, SERPINB4, L3MBTL3, RBPMS, SIGLEC15, NR2F2, DNAJC12, C9orf72, TCF4, CCL2, LPIN2, ECM1, CP, GPNMB, KLF6, ARHGAP26, FBLIM1, EIF1, PRICKLE1, KRCC1, TANK, TMOD3, SCARB2, MECOM, RAC3, MYBL2, MIS18A, METTL9, RPS6KA3, SPTBN2, FOXP1, TMEM167B, RBM24, PHACTR2, SHC4, NRXN1, MBNL2, CXCL1, LTAP1, TMEM8B, ULK2, ZNF521, ST8SIA4, PTGR1, ADAM12, GUCY1A1, SCG2, CALCB, INSIG1, FBXO8, PAMR1, HEY1, UBAP2L, TMEM68, PACRGL, ZBTB38, GYG2, CYGB, POSTN, KIAA1549L, RASGRP2, CLC, ADTRP, RGS1, IER3, PLAT, COMMD3, UACA, ZCCHC24, APOB, CCDC137, LGI1, ST3GAL5, SERTM1, KCTD12, ROBO2, GATA6, VEGFC, MPPED2, MBOAT2, ZNF814, NPHP3, PRDM1, CHAC1, ARB2A, UPP1, MEF2C, CECR2, CHML, FOXL1, RPL31, PLAG1, HCFC2, WDR19, CBS, ARID5B, SOX17, MAZ, CLDN6, FRMD5, SLC2A13, CHRNA1, RNF144B, GALNT18, LCORL, IER5L, KCNK12, CASP8, GSN, HHIP, ARHGAP23, PCOLCE, POLR3GL, BNC2, DAZAP2, MOXD1, TANC2, KIFAP3, SERPINE2, SPIDR, PTGR3, COL8A1, NFYA, MORC4, KAT6A, EPS8, ST14, BMP5, CNOT7, DLX1, ALDH4A1, HSPB2, HHAT, C5orf24, LGALS1, SPOCK1, IFT80, ANKH, TCHP, EIF4A2, ANKS6, PKP2, IGSF9, CCDC141, CTSB, DENND2A, EMP1, IL7R, CFI, NRDC, FBXO32, NCOA7, C7orf57, ZBTB41, SFN, NR5A2, FIBIN, PTGS2, AKT1S1, TMEM107, KLHL24, MICAL2, EBF1, BTN3A3, ASXL3, ELK4, CHAF1A, ITGBL1, NFKB2, P4HA1, TMEM65, ARHGAP24, HRAS, SACK1F, ALOX5, C1orf210, DNALI1, B3GNT5, WDR1, NOL4L, SLC16A3, NBPF1, TIPARP, MSX1, ABHD12B, ZHX1, PCGF5, RFX1, DBNDD1, TMEM125, SOX5, SNAI2, SNED1, WSB1, COL3A1, WIPI1, LPAR6, CRYAB, EMILIN1, LSR, CADPS2, SERTAD2, GLMP, HLA-E, HTRA1, TMEM263, ZYX, SYTL5, TEAD4, PDGFC, B3GALT1, REEP3, WNT5A, DPYD, ARHGAP29, PAG1, ADAMTS3, SNRPA1, NR4A2, ZNF84, UHRF2, RNF135, ZNF83, MPP4, AHRR, ERCC4, THBS3, LHX4, LPCAT2, POLR1G, CD59, TRIM28, MXI1, EGFR, PTGER4, SAT1, TMEM144, LUC7L, EPSTI1, CFH, ATP8B3, ST8SIA3, COG6, PCED1A, FOXA3, SLC25A27, SYNJ2, CDKL3, HNRNPUL1, SLC9B2, QNG1, ZNF177, AK5, DCBLD1, ASPH, ADAMTS6, MDM4, TTC14, TRPC4, LGR5, COLEC12, KANK4, TET2, SVIL, DNASE1L1, BCL6, USP3, GLCE, CCDC86, TMEM119, MCOLN3, GAS1, ENDOD1, FAM174B, FAM114A1, SEMA5A, NMNAT2, RASGRF2, NMT2, COL6A2, ZNF207, DKK1, SSBP3, CNOT12, MAP1S, TELO2, CSAD, PRTG, ANPEP, CX3CL1, SYNE3, RAVER1, TERF2IP, NEDD9, COL6A3, PRDM14, GABBR2, PDCD4, RNF213, PRSS2, MCM5, GATM, PLA2G12A, KLF9, ZNF516, PDE8A, GLT8D2, CEP44, CAB39L, F2R, DNAAF5, WDR5B, KLHL34, CGAS, CEMIP, BDKRB2, MAF, PDE7B, PLAGL1, PATZ1, ANKRD28, MAN1A1, RSPO2, CTSF, TNIK, SRR, PCDHB10, DKK3, EMCN, CAV2, CTTNBP2NL, CDH11, EYA1, TAC1, SMPDL3A, ZNF560, FRMD6, TEAD2, FYCO1, CNKSR2, CYBRD1, DOCK4, PDGFRB, NUCB2, INSYN1, PAX3, SPATA2, LIX1L, CHMP4C, SPINK1, MAMLD1, SACK1H, CD74, SENP3, PLSCR1, NECTIN3, AGPAT3, DLC1, CAPN15, SRSF3, OGA, RBM19, MSRB3, HMGCL, MMP2, NACC1, GPR176, RHOBTB1, RIT1, BAALC, GPBP1L1, LPAR1, STK32B, TLR4, SNAPC3, ALG10B, FUT8, ATP2A3, PRKCA, LRP12, MACROH2A1, ADGRA2, NOX4, LPGAT1, GEM, COL4A6, AKR1C2, ARID1A, GSTM3, ITGA11, SLC40A1, MARVELD3, TCF21, TXNIP, CHKA, AKR7A2, ZC3HAV1L, SRGN, AGPAT4, ATP6V1C1, IFT27, TCIM, LOX, STEAP1, APPBP2, LOXL3, TENM4, ZC3H6, PRAF2, GNG12, IL1R1, SYN1, NTRK2, DIRAS3, SOX13, RNF144A, PDXDC1, RBL2, ANKLE1, ANKRD36, SRPX2, CST1, PPFIA4, FAM110C, LONRF2, FAM43A, ARL4C, SETD7, LYST, SYT4, AFF3, DUSP4, PRMT2, EGR4, FAM124A, ERICH5, MORF4L2, TFF1, FGB, GRAMD1C, APCDD1, ARHGDIA, TCEAL2, ECRG4, RRAS, MRC2, RBMS3, TSHZ1, ZNRF1, BAG1, PNISR, PATJ, FASTKD2, SMARCD1, RFTN2, P4HA3, NTNG1, CXCL8, ATP8B1, CDC25A, LCK, FOXD3, GBE1, STON2, S100A13, PITX2, GSDMB, ING5, IL11RA, FOXF1, GOLM2, COBL, RTN4R, CUZD1, SPINDOC, STAMBPL1, EFEMP2, OXR1, ZNF70, PIEZO2, CRYZL1, BCL11B, HOOK3, PSD3, CLINT1, SLC3A2, CTBS, NCLN, KYAT3, MMAA, CREBRF, EBF3, PCDHGB6, ANKRD11, RBM14, ITGA8, SLC5A9, SFT2D1, PRKCE, CDKN2B, SSR1, CAV1, TSPO, HACD4, PCDHB14, KDELR3, EREG, DSEL, SP5, AQP1, TEK, HRH1, KDM3A, SH2D3A, STN1, ASAP2, AHI1, RARB, IGFBP7, SLC1A6, AKR1C3, FZD10, ANTXR2, N4BP2L2, SPIB, SSPN, RND2, TSPAN31, F2RL2, TBX3, NFATC4, ERCC1, HNRNPDL, BGN, CER1, ZNF462, CERCAM, LGALS3, FYTTD1, CLDN3, JUN, CBFA2T2, GPATCH2, BOP1, AGBL5, DZIP1, PROS1, FBXL2, SAC3D1, PPFIBP2, CEP290, ATP6V0E2, PKP3, CD302, CCPG1, SKI, MAST4, FA2H, CDK19, CGNL1, CTTN, BMPR1B, ALPK2, ST6GAL2, CDKN1A, PRKD2, RPS6KA1, FDFT1, SLC5A3, PRDM2, BBOF1, NUMBL, FGG, RHOJ, SOCS5, ERVH48-1, SSTR2, KCNG1, SETBP1, IFNAR1, FGF2, RGS20, CFTR, GASK1B, NR3C2, CASP7, HOPX, NTM, LARGE2, RHOBTB3, PHF12, A2M, ZFP90, NREP, HHLA1, CCDC80, GART, COL5A1, SPATA7, APOA2, DEPTOR, TTN, L3MBTL1, PCDHB15, PRKCQ, NEGR1, NR2F6, IL6ST, PBK, SLC52A2, IFIT1, PRRC2A, NIPA1, TNC, FOXQ1, RTN1, CCDC92, ATP5F1C, LRRC17, EP300, VWA5A, VMP1, IFI16, SMAD6, MRPS25, COL1A1, MCAM, PDE4DIP, MBD2, PCDH8, GDAP1, OSMR, IL10RB, DTNA, NUMA1, PRSS23, ACTA1, FBN2, LAD1, RGS3, PMP22, RIMS4, CADM4, BNIP3, BCAP29, PRRX1, ARHGAP18, IGDCC4, SEMA6A, PAAF1, S100A14, RPL37, PLP2, GAL3ST3, PLN, STON1, CA12, NHLRC3, ANGPT1, NCDN, NRP2, NID1, SCUBE3, APOA1, ZNF302, LZTFL1, PDCD6, CHDH, ZFHX4, ARHGEF28, TBC1D19, SUSD2, COL16A1, LUM, NLGN4X, RANGAP1, PHLDA2, ZSCAN10, FAM229B, GPATCH11, CYCS, SULT1C4, SYNE1, SLC16A4, SEC11C, FHIP2A, NNMT, GUCY1B1, LEF1, RRAGD
